Paper: PMC12882376
Source: Rummagene, which extracts columns of genes from supplementary tables. Genes are given as human symbols even where the study used another organism, and not in the table's order.

Column: 12935_2025_Article_4156.nxml-Table_2-Gene_Names
Genes (5): BAX, BCL2, CCND1, CCNE1, GAPDH
